Paper: PMC4093270
Gene lists read by software from the paper's tables and supplementary files (Rummagene). Names were converted to human gene symbols, whatever the organism studied; row order is not kept.

Column: ajas-27-3-414-15.pdf-2-Unnamed_0
Genes (8): CSN1S1 SCD CD36 FABP3 MTOR FASN ACACA PPARG

Column: ajas-27-3-414-15.pdf-3-p-value_2Gene_1
Genes (7): FABP3 FASN ACACA CSN1S1 PPARG CD36 SCD
